Source: Rummagene, which extracts columns of genes from supplementary tables. Genes are given as human symbols even where the study used another organism, and not in the table's order.

Genes (8): BRAF, KRAS, PTPN11, RAF1, RIT1, SHOC2, SOS1, SPRED1
Column: fendo-15-1531545.nxml-Table_1A-Unnamed_0; fendo-15-1531545.nxml-Table_1B-Gene

Paper: PMC11782020
